Paper: PMC8196568
Gene lists read by software from the paper's tables and supplementary files (Rummagene). Names were converted to human gene symbols, whatever the organism studied; row order is not kept.

Column: cancers-13-02523.nxml--Common_Name
Caption: 0.11 across all predicted target genes. (Supplementary Figures S2 and S3, Table 4 and **Table 5**)  Common names, Uniprot and ChEMBL IDs, and target classes of specific gene targets of NSC765691PLK1NAMPTROCK1MAOBPTK2KDRTEKCDK5R1 CDK5CDK7PDGFRATGFBR1PDE5ACCND1 CDK4ROCK2CDK2CDK1CDK4GRK2TLR9GSK3B
Genes (16): CDK1, PDE5A, GSK3B, CDK2, PTK2, KDR, TLR9, MAOB, ROCK1, GRK2, ROCK2, TEK, CDK7, TGFBR1, PDGFRA, NAMPT
